Source: Rummagene, which extracts columns of genes from supplementary tables. Genes are given as human symbols even where the study used another organism, and not in the table's order.

Genes (47): ADH4, ANGPT1, APOC3, APP, BLMH, BPTF, CCL24, CD40LG, CGB2, CLC, COTL1, CXCL9, DAB2, DDX19A, DDX19B, DLK1, EPCAM, ETS2, F9, FAM20A, FCMR, HAGH, INHBA, KCNA10, KITLG, KLK11, LAT, LDLR, LOXL3, LPA, LTA, MANF, MPI, MPIG6B, NPPA, PCOLCE2, PDGFA, PFKFB2, PRG3, RP2, SELENOW, SKP1, SPARC, SULT2A1, THBS1, TYRO3, UBLCP1
Column: 12672_2025_2522_MOESM1_ESM.xlsx-TableS8-Table_S8_Analysis_of_protein-metabolite_interactions

Paper: PMC12065688
